Paper: PMC7471150
Gene lists read by software from the paper's tables and supplementary files (Rummagene). Names were converted to human gene symbols, whatever the organism studied; row order is not kept.

Column: 12253_2020_844_MOESM5_ESM.docx-0-CNV_gene
Caption: 50 genes, which included 13 CNV genes and 6 baseline genes (supplement Tables 1, **2**)  (DOCX 13 kb)
Genes (11): CDK4 PIK3CA ERBB2 CCND1 FGFR1 FGFR2 MET FGFR3 EGFR PDGFRA CDK6
